Paper: PMC9186757
Source: Rummagene, which extracts columns of genes from supplementary tables. Genes are given as human symbols even where the study used another organism, and not in the table's order.

Column: aging-14-204093-s004.xlsx-工作表1-Supplementary_Table_4_CDC20_associated_co-expressed_molecules_in_hepatocellular_carcinoma
Caption: Cytoscape were enrolled to identify the network of 134 CDC20-associated genes in HCC patients (**Supplementary Table 4**)
Genes (132): ABCB11, ACSM2A, ADH1A, ADH1B, ADH1C, ADH4, AFM, AGR2, AKR1D1, ALDOB, APCS, APOA5, APOC4, AQP9, ASPDH, BIRC5, C4BPA, C7, CA5A, CA9, CCL16, CDC20, CFHR4, CLDN2, CLEC2L, COL24A1, COL2A1, CPS1, CTAG1B, CTAG2, CYP1A2, CYP26B1, CYP2A6, CYP2A7, CYP2C8, CYP2C9, CYP2E1, CYP3A4, CYP3A7, CYP4A11, CYP4A22, CYP4F2, CYP4F3, CYP7A1, CYP8B1, DMBT1, EEF1A2, EFNA5, ESR1, EYA1, EYA4, F12, F9, G6PC1, GABRA2, GAGE12D, GAGE12J, GAGE2D, GAGE4, GLS2, GLYAT, GPLD1, GRIK2, HEPACAM, HEPN1, HGFAC, HMGA2, HPD, HRG, HSD11B1, HSD17B13, IGF2BP1, IGF2BP3, ISL2, IYD, KIF2C, LECT2, LIN28B, MAGEA2, MAGEA3, MAGEA6, MASP2, MCOLN3, MEP1A, MOGAT2, MYBL2, NOTUM, NTS, OGDHL, OTC, PAH, PCK1, PEG10, PFKFB1, PITX1, PKIA, PKIB, PNCK, POPDC3, PRAME, RAD54L, RCOR2, RTP3, S100P, SCUBE1, SEMA3E, SERPINC1, SLC10A1, SLC13A3, SLC1A2, SLC22A1, SLC22A7, SLC25A47, SLC27A5, SLC6A15, SLC7A10, SPP2, SRD5A2, SULT2A1, TAT, TERT, TFF2, THRSP, TMPRSS15, UBE2QL1, UCHL1, UGT1A4, UGT2B15, UROC1, VCX3A, XAGE1B, ZIC5

Column: aging-14-204093-s002.xlsx-GSE101685_UP-Supplementary_Table_1_Up-regulated_and_down-regulated_genes_in_four_hepatocellular_carcinoma_GSE_datasets
Caption: 351, 206, 232, and 308 down-regulated genes in GSE101685, GSE112790, GSE45267 and GSE84402, respectively (**Supplementary Table 1**)
Genes (151): ACSL4, AKR1B10, ANLN, APOBEC3B, ASPM, ASRGL1, ATAD2, AURKA, B3GNT5, BEX2, BIRC5, BUB1, BUB1B, C12orf75, CAP2, CCDC34, CCL20, CCNA2, CCNB1, CCNB2, CCNE2, CD109, CD24, CDC20, CDC6, CDC7, CDCA3, CDCA7, CDK1, CDKN2A, CDKN2C, CDKN3, CENPF, CENPK, CENPL, CENPU, CENPW, CEP55, CKAP2, CKS2, CLGN, COCH, COL15A1, COXFA4L3, CTHRC1, DDX3Y, DEPDC1, DEPDC1B, DKK1, DLGAP5, DNAJC6, DTL, E2F7, E2F8, ECT2, EIF1AY, ELOVL7, EME1, ENAH, EPCAM, EPPK1, EZH2, FAM3B, FANCD2, FANCI, FEN1, FLVCR1, FOXM1, GAS2L3, GINS1, GJC1, GMNN, GPC3, GPSM2, GTSE1, H2AX, HELLS, HMMR, IGF2BP3, IQGAP3, KDM5D, KIF11, KIF14, KIF20A, KIF23, KIF2C, KIF4A, KPNA2, LRRC1, MAD2L1, MAGEA12, MAGEA6, MCM2, MCM6, MCM8, MDK, MELK, MICB, MKI67, MMP12, MTFR2, NCAPG, NDC80, NEB, NEK2, NQO1, NUF2, NUSAP1, OIP5, PBK, PCLAF, PEG10, PLCB1, PRC1, PRKAA2, PRR11, PSPH, PTTG1, RACGAP1, RAD51AP1, RBM24, RFC4, ROBO1, RPS4Y1, RRM2, S100P, SACK1D, SFN, SGO2, SLC44A5, SPC25, SPINK1, SPP1, SSX1, STMN1, STXBP6, SULT1C2, TDRKH, TOP2A, TPX2, TRIM71, TRIP13, TSPAN8, TTK, TUFT1, TYMS, UBE2T, UHRF1, XK, ZNF595, ZWINT

Column: aging-14-204093-s002.xlsx-GSE112790_UP-up-regulated_genes_in_GSE112790
Caption: 351, 206, 232, and 308 down-regulated genes in GSE101685, GSE112790, GSE45267 and GSE84402, respectively (**Supplementary Table 1**)
Genes (112): ACSL4, AKR1B10, ANLN, APOBEC3B, ASPM, AURKA, BCAT1, BIRC5, BUB1B, C12orf75, CAP2, CCDC34, CCL20, CCNA2, CCNB1, CCNB2, CD109, CD24, CDC20, CDK1, CDKN2C, CDKN3, CENPF, CENPK, CENPU, CENPW, CKAP2, COCH, COL15A1, COL1A1, COL1A2, COL4A1, COL4A2, COX7B2, CTHRC1, CXCL10, DLGAP5, DNAJC6, DTL, DTNA, ECT2, EDIL3, ENAH, EZH2, FGF13, FLVCR1, GINS1, GMNN, GPC3, HELLS, HKDC1, HMMR, HSPB1, IFI27, IGF2BP3, IQGAP3, KIF20A, KIF4A, KNL1, KRT23, LGALS4, MAD2L1, MAGEA6, MAP2, MCM6, MDK, MELK, NCAPG, NDC80, NEK2, NQO1, NUF2, NUSAP1, PBK, PCLAF, PDZK1IP1, PEG10, PLCB1, PLVAP, PLXNC1, PODXL, PRC1, PRKAA2, PRR11, PTTG1, RACGAP1, RAD51AP1, RBM24, REG3A, RFX5, ROBO1, RRM2, SACK1D, SFN, SGO2, SOX4, SOX9, SPINK1, SPP1, SQLE, SSX1, STK39, STXBP6, SULT1C2, TOP2A, TRIM16, TTK, TYMS, UBE2T, UHRF1, ZIC2, ZWINT

Column: aging-14-204093-s002.xlsx-GSE45267_UP-up-regulated_genes_in_GSE45267
Caption: 351, 206, 232, and 308 down-regulated genes in GSE101685, GSE112790, GSE45267 and GSE84402, respectively (**Supplementary Table 1**)
Genes (73): ACSL4, AKR1B10, ANLN, ASPM, AURKA, B3GNT5, BEX2, BIRC5, BUB1B, CAP2, CCNB1, CCNB2, CCNE2, CD109, CD24, CDC20, CDK1, CDKN2C, CDKN3, CENPF, CENPU, CENPW, CHML, CKS2, CLGN, COCH, COL15A1, CTHRC1, DLGAP5, DTL, ECT2, EPPK1, EZH2, FLVCR1, GINS1, GMNN, GPC3, GTSE1, HELLS, HMMR, IGF2BP3, KIF20A, KIF4A, MAD2L1, MDK, MELK, NCAPG, NDC80, NEK2, NUF2, NUSAP1, PBK, PCLAF, PEG10, PRC1, PRKAA2, PRR11, PSPH, PTTG1, RACGAP1, RAD51AP1, RFC4, RRM2, SACK1D, SFN, SGO2, SPINK1, SULT1C2, TOP2A, TTK, UBE2C, UHRF1, ZWINT

Column: aging-14-204093-s002.xlsx-GSE84402_UP-up-regulated_genes_in_GSE84402
Caption: 351, 206, 232, and 308 down-regulated genes in GSE101685, GSE112790, GSE45267 and GSE84402, respectively (**Supplementary Table 1**)
Genes (178): ACSL4, ANLN, ARFGEF3, ASNS, ASPM, AURKA, AURKB, B3GALNT1, BIRC5, BUB1, BUB1B, BYSL, CA12, CAMKMT, CAP2, CCDC138, CCL20, CCNA2, CCNB1, CCNB2, CD24, CDC20, CDC25A, CDC6, CDCA3, CDCA5, CDCA7, CDCA8, CDK1, CDKN2A, CDKN3, CDT1, CENPE, CENPF, CENPK, CENPM, CENPO, CEP15, CHEK1, CKAP2, CKS2, COCH, COL11A1, CTHRC1, CTNND2, DBN1, DEPDC1, DEPDC1B, DLGAP5, DTL, DTNA, E2F8, ECT2, EPPK1, ESM1, FANCD2, FANCI, FEN1, FLVCR1, FOXM1, GAL3ST1, GDF11, GINS1, GIT2, GMNN, GNAL, GNG4, GPC3, GPSM2, GTSE1, HELLS, HJURP, HMGA2, HMMR, HS6ST2, IGDCC4, IGF2BP2, IGF2BP3, IQGAP3, ISX, ITGA2, KIF11, KIF15, KIF18A, KIF18B, KIF20A, KIF23, KIF4A, KIFC1, LAPTM4B, LMNB2, LRRC69, MAD2L1, MATR3, MCM10, MCM4, MCM6, MDK, MELK, MEP1A, MKI67, MMP11, MMP12, MTBP, MYBL2, NANOS1, NCAPG, NCAPH, NDC80, NEK2, NETO2, NRXN3, NSD2, NSUN7, NT5DC2, NUF2, OIP5, OSR2, P3H4, PARPBP, PBK, PCLAF, PEG10, PGAP4, PHF19, PIMREG, PLEKHB2, PLEKHG2, POLQ, POU2AF3, PRC1, PRR11, PTTG1, RACGAP1, RAD51AP1, RBM24, RECQL4, RMI2, ROBO1, RRM2, RRP12, SACK1D, SBSN, SKA1, SLC6A8, SNX5, SOAT2, SOX4, SPC24, SPC25, SPINK1, SQLE, SSUH2, SULT1C2, TACC3, TAFA4, TIAM2, TK1, TOP2A, TPX2, TREM2, TRIM71, TRIP13, TROAP, TTK, TUBB2B, TYMS, UBE2C, UBE2S, UBE2T, UHRF1, UPK3A, UTP23, ZFP69B, ZIC2, ZNF595, ZNF681, ZNF883

Column: aging-14-204093-s002.xlsx-GSE101685_DOWN-down-regulated_genes_in_GSE101685
Caption: 351, 206, 232, and 308 down-regulated genes in GSE101685, GSE112790, GSE45267 and GSE84402, respectively (**Supplementary Table 1**)
Genes (314): AADAT, AASS, ABCA8, ACADL, ACSL1, ACSM3, ACSM5, ADAMTSL3, ADCY1, ADGRA3, ADGRG7, ADH1A, ADH1B, ADH1C, ADH4, ADH6, ADRA1A, AFM, AKR1D1, ALB, ALDH1L1, ALDOB, ANGPTL1, ANK3, ANO1, ANXA10, AOX1, APOA5, APOF, AR, ARHGEF26, ARRDC4, ART4, ASCL1, ASPA, ASPN, ATF5, AVPR1A, BBOX1, BCHE, BCO2, BGN, BHMT, C1S, C6, C7, C8A, C8B, C9, CA2, CAT, CCBE1, CCDC71L, CD14, CD1D, CD5L, CDH19, CDO1, CEBPD, CETP, CFHR3, CFHR4, CFI, CFP, CIDEB, CLEC1B, CLEC4G, CLEC4M, CLRN3, CLTRN, CNDP1, CNTN3, COL14A1, COLEC11, CP, CPEB3, CPED1, CRHBP, CRP, CTH, CTNNA3, CXCL12, CXCL14, CXCL2, CYP1A2, CYP26A1, CYP2A6, CYP2A7, CYP2B6, CYP2C19, CYP2C8, CYP2C9, CYP2E1, CYP39A1, CYP3A4, CYP3A43, CYP3A7-CYP3A51P, CYP4A11, CYP4F2, CYP4V2, CYP8B1, DCN, DEFB1, DEPDC7, DIRAS3, DMGDH, DNAJC12, DNASE1L3, DPT, DUSP1, ECM1, EDNRB, EGR1, EPB41L4B, ERRFI1, ESR1, ETNPPL, EXPH5, F9, FAM13A, FAM149A, FBP1, FCGR2B, FCN2, FCN3, FGB, FHL1, FMO3, FOS, FOSB, FOXO1, FST, FTCD, FYB2, G6PC1, GADD45B, GADD45G, GBA3, GCH1, GHR, GLS2, GLYAT, GNMT, GPAT3, GPD1, GPM6A, GREM2, GSPT2, GSTZ1, GYS2, HAL, HAMP, HAO2, HBB, HGF, HGFAC, HHIP, HLF, HOGA1, HPD, HPGD, HPR, HPX, HSD11B1, HSD17B6, ID1, IDO2, IGF1, IGFALS, IGFBP1, IGFBP3, IL13RA2, IL1RAP, IL33, ITGA9, ITIH4, IYD, JCHAIN, KAZN, KBTBD11, KCND3, KCNN2, KDM8, KLKB1, KMO, LCAT, LECT2, LIFR, LPA, LUM, LY6E, LYVE1, MAN1C1, MARCO, MASP1, MBL2, MBNL2, MCC, MFAP3L, MFSD2A, MME, MOGAT2, MRC1, MRO, MROH2A, MS4A6A, MT1E, MT1F, MT1G, MT1H, MT1HL1, MT1M, MT1X, MT2A, MYO10, N4BP2L1, NAMPT, NAT2, NPC1L1, NPY1R, NR1I2, NR3C2, NTN4, OAT, OGDHL, OIT3, OLFML3, PBLD, PCK1, PDE11A, PDGFRA, PDK4, PDLIM5, PGLYRP2, PLAC8, PLG, PLPP3, PPARGC1A, PRG4, PZP, RBMS3, RCAN1, RCL1, RDH16, RELN, RETREG1, RIPOR3, RND3, RNF125, RORA, RSPO3, S100A8, SAMD5, SDS, SERPINA4, SERPINC1, SERPINE1, SLC10A1, SLC13A5, SLC1A1, SLC1A2, SLC22A1, SLC25A18, SLC25A47, SLC27A5, SLC38A2, SLC38A4, SLC3A1, SLC46A3, SLC4A4, SLC7A2, SLC9B2, SLCO1B1, SLCO1B3, SOCS2, SORBS2, SORL1, SOX6, SPART, SPIDR, SPP2, SRD5A1, SRD5A2, SRPX, ST3GAL6, STAB2, STEAP3, STEAP4, SULT1E1, SYNPO2, TAT, TCIM, TDO2, TENM1, TFPI2, THBS1, THRSP, TIMD4, TMEM47, TRPM8, TSLP, TTC36, TTR, TUBE1, UGP2, UPB1, UPP2, VIPR1, VNN1, WDR72, XDH, ZBTB16, ZGPAT, ZNF385B

Column: aging-14-204093-s002.xlsx-GSE112790_DOWN-down-regulated_genes_in_GSE112790
Caption: 351, 206, 232, and 308 down-regulated genes in GSE101685, GSE112790, GSE45267 and GSE84402, respectively (**Supplementary Table 1**)
Genes (184): AADAT, AASS, ABCA8, ACADL, ACSM3, ADGRG7, ADH1B, ADH4, ADRA1A, AFM, AKR1D1, ALDH6A1, ALDOB, ANXA10, APOA5, APOF, ASPA, ATF5, AVPR1A, BBOX1, BCHE, BCO2, BHMT, C6, C7, C8A, C9, CEBPD, CETP, CFHR3, CFHR4, CLEC1B, CLEC4G, CLEC4M, CLRN3, CLTRN, CNDP1, CNTN3, CPEB3, CRHBP, CRP, CTH, CXCL12, CXCL14, CXCL2, CYP1A2, CYP26A1, CYP2A6, CYP2A7, CYP2B6, CYP2C19, CYP2C8, CYP2C9, CYP2E1, CYP39A1, CYP3A4, CYP3A43, CYP4A11, CYP8B1, DCN, DMGDH, DNAJC12, DNASE1L3, ECM1, EGR1, EGR2, EPB41L4B, EPHB1, ESR1, EXPH5, F9, FBP1, FCN2, FCN3, FOS, FOSB, FTCD, FXYD1, G6PC1, GADD45B, GBA3, GHR, GLS2, GLYAT, GNMT, GPM6A, GREM2, GSPT2, GSTZ1, GYS2, HAL, HAMP, HAO2, HBB, HGF, HGFAC, HHIP, HPD, HPGD, HSD11B1, IDO2, IGF1, IGFALS, IGFBP3, IL1RAP, KBTBD11, KCND3, KCNN2, KMO, LCAT, LECT2, LIFR, LPA, LY6E, LYVE1, MAN1C1, MARCO, MASP2, MBNL2, MCC, MFAP3L, MFSD2A, MME, MOGAT2, MT1E, MT1F, MT1G, MT1H, MT1HL1, MT1M, MT1X, MT2A, NAMPT, NAT2, NR5A2, OAT, OIT3, PBLD, PCK1, PDGFRA, PGLYRP2, PHLDA1, PLAC8, PLG, PLGLB2, PLIN1, PPID, PRG4, PZP, RCAN1, RDH16, RETREG1, RND3, RSPO3, S100A8, SDS, SERPINE1, SLC10A1, SLC1A1, SLC1A2, SLC22A1, SLC25A47, SLC38A4, SLC3A1, SLC7A2, SLCO1B3, SMIM24, SOCS2, SORL1, SPIDR, SPP2, SRD5A2, SRPX, SULT1E1, TCIM, THRSP, TJP2, TMEM45A, TSLP, TTC36, TUBE1, VNN1, WDR72, ZG16

Column: aging-14-204093-s002.xlsx-GSE45267_DOWN-down-regulated_genes_in_GSE45267
Caption: 351, 206, 232, and 308 down-regulated genes in GSE101685, GSE112790, GSE45267 and GSE84402, respectively (**Supplementary Table 1**)
Genes (201): A1BG, AADAT, ABCA8, ACOT12, ACSL1, ACSM3, ACSM5, ADGRG7, ADH1A, ADH1B, ADH1C, ADH4, ADH6, ADRA1A, AFM, AGXT2, AKR1D1, ALDH8A1, ALDOB, ANG, ANXA10, APOA5, APOF, AQP9, ASPA, BBOX1, BCHE, BCO2, C1S, C6, C7, C8A, C9, CA2, CD14, CD163, CD5L, CDC37L1, CDH19, CDHR2, CETP, CFHR3, CFHR4, CFI, CFP, CIDEB, CLEC1B, CLEC4G, CLEC4M, CLRN3, CLTRN, CNDP1, CPEB3, CPED1, CPS1, CRHBP, CRP, CTH, CXCL12, CXCL14, CXCL2, CYP1A1, CYP1A2, CYP26A1, CYP2A6, CYP2A7, CYP2B6, CYP2C18, CYP2C19, CYP2C8, CYP2C9, CYP2E1, CYP39A1, CYP3A4, CYP3A43, CYP4A11, CYP8B1, DCN, DEPDC7, DNASE1L3, ECM1, EGR1, ESR1, ETNPPL, EXPH5, F9, FAM13A, FBP1, FCGR2B, FCN2, FCN3, FETUB, FGB, FMO3, FOS, FOSB, GBA3, GHR, GLS2, GLYAT, GNMT, GPD1, GPM6A, GSTZ1, GYS2, HAMP, HAO1, HAO2, HBB, HGF, HGFAC, HHIP, HPD, HPR, HPX, HSD11B1, HSD17B6, ID1, IDO2, IGF1, IGFBP3, IL13RA2, IL1RAP, ITIH4, JCHAIN, KCNN2, KMO, LCAT, LECT2, LIFR, LPA, LUM, LY6E, LYVE1, MARCO, MASP1, MBL2, MBNL2, MCC, MFAP3L, MFSD2A, MOGAT2, MS4A6A, MT1E, MT1F, MT1G, MT1H, MT1HL1, MT1M, MT1X, MT2A, NAT2, NPY1R, NR1I2, OIT3, OLFML3, OTC, PALM2AKAP2, PBLD, PCK1, PDGFRA, PGLYRP2, PLAC8, PLG, PON1, RDH16, RETREG1, RIPOR3, RND3, RSPO3, S100A8, SDS, SERPINC1, SERPINE1, SLC10A1, SLC17A2, SLC22A1, SLC22A7, SLC25A47, SLC27A5, SLC51A, SLCO1B3, SMIM24, SOCS2, SPP2, SRD5A2, SRPX, STAB2, STEAP3, STEAP4, TAT, TCIM, TDO2, TENM1, THBS1, THRSP, TTC36, TTR, UGT3A1, XDH, ZG16

Column: aging-14-204093-s002.xlsx-GSE84402_DOWN-down-regulated_genes_in_GSE84402
Caption: 351, 206, 232, and 308 down-regulated genes in GSE101685, GSE112790, GSE45267 and GSE84402, respectively (**Supplementary Table 1**)
Genes (271): AADAT, ABCA6, ABCA8, ABCB11, ABCB4, ACADL, ACMSD, ACSM3, ACSM5, ADAMTS2, ADH1B, ADH1C, ADH4, ADIRF, ADRA1A, ADRA1B, AFM, AGXT2, AKR1D1, AKR7A3, ALDH8A1, ALDOB, ALKAL2, ALPL, ANGPTL1, ANGPTL6, ANK3, ANXA10, APOA5, APOF, AQP4, AQP9, ART4, ASPA, ASPG, AVPR1A, BBOX1, BCHE, BCO2, BHMT, BMP5, BMPER, C1R, C6, C7, C8A, C9, CCBE1, CCL21, CD5L, CDA, CDH19, CDHR5, CETP, CFAP70, CFHR3, CFHR4, CFHR5, CFP, CFTR, CLEC1B, CLEC4G, CLEC4M, CLRN3, CLTRN, CNDP1, CNTN3, COL4A3, COL6A6, CPEB3, CPED1, CRHBP, CRYAA, CTH, CTNNA3, CXCL14, CXCL2, CYP1A1, CYP1A2, CYP26A1, CYP2A6, CYP2A7, CYP2B6, CYP2C8, CYP2C9, CYP39A1, CYP3A4, CYP4A11, CYP4F2, CYP8B1, DBH, DCN, DIRAS3, DNALI1, DNASE1L3, DPT, ECHDC3, ECRG4, EGR1, EPHA3, EPHX2, ESR1, ETNPPL, F9, FBP1, FCN2, FCN3, FETUB, FMO2, FMO3, FNDC5, FOS, FOSB, GAS1, GBA3, GCGR, GGT5, GHR, GLS2, GLYAT, GNA14, GNMT, GPD1, GPM6A, GRAMD1C, GREM2, GSTZ1, GYS2, HAL, HAMP, HAO2, HGF, HGFAC, HHIP, HPD, HPGD, HPR, HPX, HSD11B1, HSD17B6, IDO2, IGF1, IL33, INMT, ITIH4, ITLN1, IYD, JCHAIN, KBTBD11, KCND3, KCNN2, KLKB1, KMO, LCAT, LECT2, LIFR, LPA, LUM, LYVE1, MAN1C1, MARCO, MASP2, MFAP3L, MFAP4, MFSD2A, MME, MOGAT1, MOGAT2, MROH2A, MT1E, MT1F, MT1G, MT1H, MT1HL1, MT1M, MT1X, MT2A, MUC6, MYOT, MYRIP, NAT2, NGFR, NPW, NPY1R, NR1I2, NR3C2, OGDHL, OIT3, OLFM1, P3H2, PAMR1, PBLD, PCDH9, PCK1, PDE2A, PDGFRA, PDK4, PFKFB1, PGLYRP2, PHYHD1, PIGR, PLAC8, PLG, PON1, PON3, PPBP, PPP1R3B, PRG4, PTGER2, PTGS2, PTPRD, PVALB, PZP, RBP5, RCAN1, RDH16, RETREG1, RIPOR3, RSPO3, RTP3, SCN7A, SDS, SEC14L2, SERPINE1, SHBG, SIGLEC11, SLC10A1, SLC16A4, SLC1A1, SLC22A1, SLC25A47, SLC27A5, SLC28A1, SLC46A3, SLC4A4, SLC51A, SLCO1B3, SLITRK6, SMIM24, SORL1, SPATA18, SRD5A2, SRPX, ST3GAL6, ST6GAL2, STAB2, STEAP4, TACSTD2, TAT, TBXA2R, TDO2, TFPI2, THRSP, TIMD4, TMEM100, TMEM45A, TNFRSF17, TPPP2, TSLP, TTC36, UBXN10, UGT2B15, UPB1, UPP2, VIPR1, VMO1, VXN, WFDC1, XDH, ZG16, ZNF385B
